Source: Rummagene, which extracts columns of genes from supplementary tables. Genes are given as human symbols even where the study used another organism, and not in the table's order.

Genes (85): AMBRA1, ANKRD17, ARHGEF1, ARID1A, BRD2, CD40, CDKN1A, CELF1, CHORDC1, CHUK, CMTM6, CNOT1, CNOT10, CNOT11, CNOT4, CUL1, DAZAP1, DNAJC17, DOT1L, DPH3, EIF3H, EIF4G2, ELP3, ETS1, FAS, FBL, FBXO11, FBXW11, FRMD6, FZR1, GNA13, GTF3C1, GTF3C6, HARS1, HDAC3, HNRNPH1, HNRNPL, HNRNPM, IKBKB, IKBKG, INTS11, MAP3K7, MCTP1, NAA20, NDUFS3, NFKB1, NRDE2, OGT, PAX5, PNN, POLR3A, POLR3D, PREB, PTBP1, RBM25, RIC8A, RNF214, RUVBL1, SEC23B, SEC31A, SLC39A7, SMARCA4, SMARCE1, SNRNP70, SPI1, SPIB, SRP14, SRP19, SRP54, SRP68, SRP72, SRPK1, SRPRA, SRPRB, SRSF11, SS18, TAB2, TAF7, TARS1, TBL1XR1, TRAF5, TRAF6, TRNT1, TTC7A, ZFR
Column: NIHMS1536131-supplement-2.xlsx-CD95Low_Input_Quadruplicates_ST-Table_S1_related_to_Figure_1_CD40_Positive_Regulator_CRISPR_Screen_Hits_at_q_0_05_cutoff
Caption: candidate positive regulators of CD40, whose knockout (KO) impaired CD40L-driven Fas upregulation (Figure 1B; **Table S1**)

Genes (8): BCL6, CELF1, CHMP5, CTBP1, DUSP10, FBXO11, METTL14, VPS25
Column: NIHMS1536131-supplement-4.xlsx-Sheet1-Unnamed_1
Caption: **Table S3**

Genes (57): ARIH1, ATP1A1, BRD4, CCNC, CD79A, CDK6, CHAF1B, CHMP5, CHMP6, CTPS1, CUL3, DUSP10, EBF1, EP300, FOXK1, GGN, GMPS, HGS, KCTD5, MED1, MED19, MED29, METTL14, METTL3, N4BP1, NFKBIA, NFKBIB, NIPBL, NRBP1, PAGR1, PAXIP1, POU2AF1, POU2F2, PPP6C, PRR12, RACK1, RASA2, SMC1A, SMC3, STAG2, SUPT7L, TADA2B, TFG, TMEM131L, TNFAIP3, TNIP1, USP9X, VIRMA, VPS25, VPS36, WNK1, WTAP, YTHDF2, ZC3H13, ZC3H4, ZEB2, ZNF296
Column: NIHMS1536131-supplement-3.xlsx-CD95High_Input_Quadruplicates_S-Table_S2_Related_to_Figure_1_CD40_Negative_Regulator_CRISPR_Screen_Hits_at_q_0_05_cutoff
Caption: q < 0.05 cutoff and 158 at a p < 0.05 cutoff (Figure 1D; **Table S2**)

Paper: PMC6684324
